Paper: PMC6321522
Source: Rummagene, which extracts columns of genes from supplementary tables. Genes are given as human symbols even where the study used another organism, and not in the table's order.

Column: pharmaceutics-10-00273.nxml--Absorption_Enhancer
Caption: angle between the nail plate and the solutions with the enhancers (Figure 7 and **Table 5**)  Values of the contact angle (mean +/− SD, n = 3) between the nail and the aqueous solutions of the different enhancersWaterACLACCBPKSLSPEGLabrafil®Labrasol®
Genes (5): A4GALT ALDH3A2 ASAH1 LCT PAEP
